Source: Rummagene, which extracts columns of genes from supplementary tables. Genes are given as human symbols even where the study used another organism, and not in the table's order.

Genes (610): MUC16, GIMAP1, NUSAP1, PYGO2, APBB1IP, RAN, PCYOX1, TRA, ADM5, E2F2, SMAP2, DTX1, CENPP, TSKU, POU2F2, KLHL5, LEF1, GBP6, CD200, KIF2C, TMSB10, RASGRP1, SFXN1, RFC1, ITGAD, TNFRSF21, HSH2D, TBC1D10C, FAM76B, HHEX, RCSD1, TNFSF8, PAX5, KPNA2, RPS21, CD3G, WDHD1, BATF, CD19, ARHGAP11A, IFITM2, HELQ, DUT, HDLBP, ADCY7, KNL1, ASF1B, ALDH1L2, MEDAG, ORC1, CTHRC1, APOE, NAPSA, DHRS12, CHAC1, CENPU, PPP1R16B, TPM2, PDE4DIP, PCNA, TIMD4, MICAL1, H2BC13, PLAU, GTSE1, GADD45G, TPD52L1, ANKLE1, CCL19, STAT3, TIGD3, CDK1, PRPS1, KCNH1, OLFM1, H2AC11, PRODH, BCL7A, CENPW, RBM38, LPXN, KIRREL2, MS4A1, TMEM123, CD69, H2AZ2, PCDH1, CLGN, SRGN, BIN2, CD37, PTPRD, MUC4, TNXB, ALOX5AP, SLC4A4, FYB1, CFHR3, DNAJC3, PPIA, SYCE1L, NCF2, DCK, BANK1, SMCO4, CORO1A, AKR1B1, MADCAM1, AHRR, CBX3, GPR18, PLK1, RGS18, SIX4, ABRACL, ARHGAP25, GCAT, CKS2, WIPF1, MBD4, H2BC21, PLCXD1, KYNU, ASPM, OIP5, E2F8, CENPA, CPD, PINLYP, AGAP2, HPRT1, LCN2, GPRC5B, PTX3, FCRLA, VRK1, ANKRD55, LRCH4, CDH26, BDKRB1, SPC25, H2BC1, UNG, RAPGEF5, CFH, CNN2, H1-4, SMC4, CYB5B, SH3BP4, MMP25, STAT4, HMGB2, CCNB1, ITK, BTLA, IRAG2, CCL20, ZBTB16, TCF7, SPDL1, EAF2, FBN1, CENPF, TFPI, NAPRT, APEX1, CDCA8, CDKN3, PPP1R3B, RAP1GDS1, SETD7, HPS3, STMN1, GOLM1, BCL2A1, KIF4A, SKA2, BAZ2B, RXFP2, DNAH17, MYO1G, TTK, WNT11, PRMT8, TACC3, MYBPH, FCRL3, MAD2L1, RRM2, FUT1, TLR10, ATP9A, UNC13B, TMC5, RASEF, SLC15A2, MTF2, CDT1, HSBP1L1, PHETA1, MCM3, TIMM13, RELT, CDCA3, WWC1, UHRF1, DBF4, FOXA3, TM9SF2, PCLAF, PLEKHA2, PFN1, ACOX2, HMCES, MYBL1, MMP9, FCRL1, CNR2, AMOT, LTA, ECI2, BRCA1, SNN, CD247, FUT2, KIF11, GPR183, SYCE2, PCDHA13, NEIL3, BUB1, CDCA5, ARHGDIB, SNX20, SP110, FAM111B, GRAP, PTTG1, ROGDI, CYP21A2, HSD17B4, TACC2, SPOCK2, CP, TPX2, WIPI1, DUSP11, FNDC3B, PCTP, HOMER2, MXD3, AP1S2, CDCA2, DLGAP5, IL32, FCHO1, SLAMF1, RARRES1, MRPL1, FZD9, GBP5, KIF22, ABI3, ACTR2, FNBP1, ABLIM3, COCH, RGMB, DAB2, IL2RA, ARHGAP9, HVCN1, AP3B2, ZAP70, CCDC8, LSM2, CENPM, RASGRP2, ECT2, SLC1A3, SLC2A9, SLC35F2, SMC2, NUF2, SKAP1, GPR34, KIAA0408, H3C12, SWAP70, OPLAH, SIT1, OSR1, BIRC5, HRCT1, MCM6, CYP1B1, MTPN, TLCD4, ASNS, FCRL4, CYRIB, MUC5B, FERMT3, RSPO1, ACY1, ODC1, PPIH, RHOBTB3, TCEA1, GBP4, MCM5, ITGAM, CRLF3, NDC80, CKAP2L, RAD51AP1, NPHS1, PAICS, GFPT1, SKA3, BIRC3, RGS13, ECHDC2, PLEKHO1, MMD, FAIM, H1-1, RASGRF2, STRA6, TUBB, RMI2, P2RY10, DUSP2, SUSD3, DAG1, TNFRSF9, FANCD2, RRM2B, DPCD, MTHFS, RNASE1, RTN3, CCR7, CHTF18, VAV1, TIFA, BARD1, CASZ1, NUGGC, H3C8, RIPOR2, RNF157, ELL3, PVRIG, TIMP4, CLDN7, TRNAU1AP, FGL2, RGS19, CTLA4, HMGN2, DTNB, MELK, SORT1, KIFC1, KLF9, MPP2, GSTO1, CUEDC1, CAPN5, CLEC2D, SH2D1A, PDK2, FAM174B, LRP6, PER1, PXYLP1, ICOS, MFNG, NDC1, FCGBP, NAP1L1, CITED4, PLK4, PM20D2, ESCO2, SNED1, MAP4K2, BPIFB6, LAT2, PLCXD2, ATF5, BTK, CD3E, FADS3, CCNB2, PTPRC, FIGNL1, BFSP2, ZNF713, RASSF10, MILR1, CFHR1, H2AC12, CHST2, PBX1, NUDT21, SHROOM2, RNF128, NFYC, TXNIP, ANP32E, STMN2, AURKA, EHD3, TMEM163, SLC9B2, KIF20B, PDK4, FLI1, KBTBD8, PDE4D, WDR59, DIO2, HASPIN, SPIB, SMAD5, NACC2, TAT, SLBP, CDCA7, LBR, QSOX1, WDR76, DAPP1, TMEM156, NAALADL2, ADGRA3, SKA1, IL2RB, PARD6G, HOOK2, HMGB1, ANKRD26, BUB1B, SH3RF2, CSF2RB, AUNIP, TOM1L2, S100B, GINS2, HAT1, PPARA, PMCH, SPAG5, FBXO5, TYMS, STK17B, MCM10, GIMAP5, SP100, TSPEAR, C16orf54, CENPH, ANO1, SUMO2, CDR2, ATP4B, SLAMF6, FEN1, ATP8A2, SPC24, BUB3, TXK, BCAT1, SCNN1B, BCL11A, BAG3, RFTN1, EED, AADAT, H2AC6, TMEM176B, CDC6, RHOH, SLC12A2, ETS1, PPARGC1A, PHF6, RBM3, NUDT5, H2AX, NKPD1, RASGEF1B, NCAPG2, CCNA2, LTB, SNX22, CDC20, FAM216A, NDRG2, ATP6V0D2, CROT, HDAC8, EMP2, CENPE, CYFIP2, MCC, AGR2, VCAM1, CEBPD, SEL1L3, PRPS2, MSH2, PLCB4, P4HA2, PTPRCAP, PCSK5, ADAMDEC1, GPR174, TIPE2, MCM7, CIP2A, GPC1, GPT, LAT, AICDA, SEMA7A, MTMR1, KIF1A, ACTR3, B3GALT5, IL21R, RRBP1, SYT4, ATP10D, EZH2, ZFP3, ARPC4, GLIPR1, FLG, PDCD1, LCP1, MYBL2, TNFRSF18, HECTD2, PABPC1L2A, KLHL40, ERO1B, S1PR3, TPRKB, IL21, TYROBP, H2AC21, AMPD3, MTUS1, ANXA4, PROM1, CD79B, PIK3CD, DMD, RAB27A, GMNN, STEAP3, FRMD8, LAG3, PYCR1, SCN2A, PKMYT1, ANKRD1, LIMD2, NRROS, LEPR, H2AC20, EXO1, FAM241A, GIPC2, PLA2G2A, TRB, RASSF2, TRAF3IP3, TEX14, TBC1D30, NRG1, CD22, AKAP5, NFIB, HJURP, SPDEF, SAPCD1, CD40, POLE2, LRRC2, CXCL13, ZNF831, SELL, HELLS, ZNF677, GAREM1, KIF21B, CENPK, TOX, USP53, EGFR, DKK1, RANBP1, CR2, MND1, CCNB3
Column: pone.0162750.s003.xlsx-Table_S1-gene
Caption: the direct comparison between non-carriers and carriers, 867 probes (mapping to 648 unique genes; **S1 Table**)  Differential gene expression between non-carriers and carriers (NC/CR).The probes are sorted by the values in the highlighted log2FC column. Cells with log2FC values are shaded based on a 3-color gradient between lowest/most negative (red) and highest/most positive (blue), centered on zero (white). Q-values <0.1 are shown in bold type. (avg. signal: average signal intensity across all arrays, log2FC: log2 fold change, q: adjusted p-value associated with each log2FC value).(XLSX)  Click here for additional data file

Genes (10): PARD6G, GBP6, MFNG, TAT, OLFM1, PLK1, RTN3, NRROS, FGL2, DUSP2
Column: pone.0162750.s004.xlsx-Table_S2-gene
Caption: naïve animals (10/1), whereas 329 were significantly different between carriers and naïve animals (303/26) (**S2**)  Differential gene expression between non-carriers and naïve controls (NC/CO).The probes are sorted by the values in the highlighted log2FC column. Cells with log2FC values are shaded based on a 3-color gradient between lowest/most negative (red) and highest/most positive (blue), centered on zero (white). Q-values <0.1 are shown in bold type. (avg. signal: average signal intensity across all arrays, log2FC: log2 fold change, q: adjusted p-value associated with each log2FC value).(XLSX)  Click here for additional data file

Genes (249): HPS3, ZAP70, MCM10, PLEKHO1, RGMB, RXFP2, TOX, HVCN1, HMGB1, AURKA, RASGRP2, DPCD, FYB1, APBB1IP, PKMYT1, OPLAH, MEDAG, EAF2, PCTP, GLIPR1, COCH, GPT, RFC1, SLC1A3, IL2RB, TRAF3IP3, FEN1, SLC9B2, FCRL1, FNBP1, TLR10, P2RY10, GPR183, CCDC8, FERMT3, ITGAM, ABLIM3, FAM241A, BATF, MYBL2, CSF2RB, TIGD3, GIMAP5, ETS1, RGS13, WIPF1, CD40, PTPRC, H2AC11, IL2RA, WDR59, TNFRSF18, HHEX, ARHGAP25, GIMAP1, NCF2, TM9SF2, TMEM156, HSH2D, RGS19, RASGRP1, H1-1, MTHFS, SELL, MS4A1, BIN2, GAREM1, IL21R, RCSD1, CD19, EED, GMNN, ADM5, ADAMDEC1, PDE4DIP, ITK, STK17B, TMEM163, TCF7, PVRIG, RFTN1, OSR1, SH3RF2, RELT, SNN, H2AC20, LAG3, VCAM1, FAM111B, NRROS, PXYLP1, TRA, AHRR, MCM5, ODC1, SNX20, ARHGAP9, CD200, NDC80, CD3G, DUSP2, SP110, KYNU, ALOX5AP, ASF1B, MBD4, SETD7, RASGEF1B, RARRES1, GPR18, CRLF3, LRCH4, MADCAM1, KIRREL2, SLAMF1, MAP4K2, AGAP2, AP1S2, LCP1, RASSF10, NAPSA, STEAP3, ZFP3, FLI1, PIK3CD, TMEM176B, BTK, MUC16, LAT2, TPX2, RANBP1, PLK1, ITGAD, PRPS1, H1-4, ATP6V0D2, LPXN, NPHS1, HMGB2, TNFRSF9, PRPS2, FCHO1, RRM2B, TSKU, B3GALT5, CYP1B1, GRAP, MILR1, LAT, SMAD5, CENPH, BIRC3, LTA, AICDA, GPR174, TRB, TXK, SRGN, AMPD3, MYO1G, RASSF2, CYFIP2, PABPC1L2A, CTLA4, ADCY7, CD247, VRK1, FBXO5, ZNF831, C16orf54, PLA2G2A, AKR1B1, S1PR3, USP53, TIPE2, MUC4, ALDH1L2, TMEM123, KIF21B, RSPO1, WDR76, LTB, CLEC2D, GADD45G, TMSB10, SMAP2, SUSD3, H2AZ2, ANP32E, ATP4B, BCL11A, BANK1, MCM6, RAP1GDS1, CLGN, TSPEAR, PPP1R16B, MTMR1, POU2F2, CITED4, HPRT1, ANKLE1, FIGNL1, CP, EZH2, CCL19, TCEA1, KCNH1, MFNG, UNC13B, RIPOR2, TNFSF8, PCLAF, PDCD1, PCDHA13, DAB2, ICOS, SNX22, IL21, CORO1A, HELQ, CDH26, RHOH, PCNA, MTF2, LEF1, PAICS, MMP9, DBF4, SLAMF6, AKAP5, VAV1, SIT1, SCN2A, BCL2A1, FCRL3, CD22, CIP2A, CD3E, MICAL1, CFH, ERO1B, SMCO4, WDHD1, CHST2, TYROBP, CCR7, LIMD2, IFITM2
Column: pone.0162750.s005.xlsx-Table_S3-gene
Caption: (10/1), whereas 329 were significantly different between carriers and naïve animals (303/26) (S2 and **S3**)  Differential gene expression between carriers and naïve controls (CR/CO).The probes are sorted by the values in the highlighted log2FC column. Cells with log2FC values are shaded based on a 3-color gradient between lowest/most negative (red) and highest/most positive (blue), centered on zero (white). Q-values <0.1 are shown in bold type. (avg. signal: average signal intensity across all arrays, log2FC: log2 fold change, q: adjusted p-value associated with each log2FC value).(XLSX)  Click here for additional data file

Paper: PMC5028045
